Paper: PMC8209222
Source: Rummagene, which extracts columns of genes from supplementary tables. Genes are given as human symbols even where the study used another organism, and not in the table's order.

Column: 41598_2021_92115_MOESM1_ESM.docx-1-Gene
Caption: with less than ninety-days follow-up. The overview of study design is shown in Fig. **S1**  Supplementary Information
Genes (60): TNFSF11, NOD1, CCL13, FOS, SEMA5B, JUND, NR4A3, EDNRB, PLXND1, CD81, SEMA4C, CCL3, ADRB1, HLA-DRB5, FGFR4, LILRB3, AGTR2, PNOC, TIE1, LBP, LIF, PPBP, AMH, SOCS3, ARRB1, RETN, JAG1, S100A5, TLR3, PF4, PLAU, ANXA6, MARCO, TNFSF14, BMP2, EPOR, ACVRL1, SLC11A1, SFTPA1, MMP9, SDC4, JUN, NR4A1, CCN1, DLL4, AGER, FLT4, SFTPD, GCGR, RNASE7, APLN, CXCL5, CSF2, S100A7, PDGFB, TK2, TSLP, OGN, ELN, CSF2RA

Column: 41598_2021_92115_MOESM1_ESM.docx-2-Gene
Caption: with less than ninety-days follow-up. The overview of study design is shown in Fig. **S1**  Supplementary Information
Genes (24): AMH, PLAU, ARRB1, LBP, TIE1, JUND, GCGR, FGFR4, TSLP, CSF2RA, CXCL5, SEMA5B, S100A7, MARCO, PF4, ADRB1, JAG1, AGTR2, DLL4, SOCS3, NOD1, SLC11A1, CCL3, ELN
